Source: Rummagene, which extracts columns of genes from supplementary tables. Genes are given as human symbols even where the study used another organism, and not in the table's order.

Genes (13): RPS24 RPS23 RPS15 RPS5 RPS20 RPS13 RPS16 RPS21 RPS18 PSMD1 RPS25 RPS19 RPS17
Column: 11306_2016_Article_1038.nxml--Sample
Caption: To validate the LacaScore threshold, we used a blinded set of **2**  Quality diagnosis based on the LacaScore determined from 25 independent biobank plasma samples with various pre-centrifugation delays at room temperatureS1S2S3S4S5S6S7S8S9S10S11S12S13S14S15S16S17S18S19S20S21S22S23S24S25

Paper: PMC4848344
